Gene lists read by software from the paper's tables and supplementary files (Rummagene). Names were converted to human gene symbols, whatever the organism studied; row order is not kept.

Genes (12): CASP7, CDK2, CDK8, CHEK1, CHEK2, DFFA, MAPK8, NPM1, PAK1, PAX2, PRKCB, YWHAZ
Column: 41598_2017_Article_6848.nxml--Protein_short_name
Caption: were confirmed by a multi-immunoblotting analysis performed by Kinexus. The signals relative to the **2**  Effect of S75X and p17R76G on expression and phosphorylation levels of intracellular signaling proteinsYWHAZNPMCaMKK2CASP-7CASP-9CDK1/2CDK2CDK8CHEK1CHEK2DFF-45GSK-3 betaMAPK8LynPAK1PAX2PKC-BPP2C-alphaPP2C-deltaPP5SOCS-4Src

Paper: PMC5529431
